Paper: PMC12721125 (part 107 of 164)
Source: Rummagene, which extracts columns of genes from supplementary tables. Genes are given as human symbols even where the study used another organism, and not in the table's order.

Column: peerj-13-20467-s006.xlsx-c5_go_v2023_2_Hs_symbols-Unnamed_410
Genes (437): MTLN, PRKG1, VPS4B, PTPN3, NCMAP, DICER1, HEXIM2, LAT, CYTH3, EHD4, RAPGEF1, HILPDA, KRT6A, DIPK2A, FBXL5, TRIM28, OR6J1, EDN1, OLFM4, DRC11, PDS5B, SLC6A18, FBXO7, OR10A4, NTSR1, SPAST, CIMIP2C, OR6C3, PLK1, TH, GUCY1A1, COQ5, INIP, ODF2, GFPT2, TTC39C, HNRNPA1, EXOSC2, L3MBTL4, PPM1F, FBXW7, PTPRZ1, EIF4A3, EFCAB9, KIF1A, FRZB, SLC12A7, SLC7A13, IQCB1, SIPA1L3, ZBTB7B, LACC1, STX3, RCC2, LRP5, DUSP10, F2RL1, NDE1, PIK3CG, MINAR2, MMS19, TPX2, DAB2, TRPV4, SH3BP1, GBP2, GNA13, IDE, DOCK9, PRKACA, FGF16, DRD2, MAGEA2B, CRYM, TCAP, PLRG1, DOCK7, MBOAT7, RPL35, CXCR4, PTPN6, ENC1, PRNP, NEK6, GUCY1B1, ITGA1, IFNG, PDXP, IFNA14, SLC25A19, HPGD, ZBTB18, NT5C2, GPATCH3, MAPK1, G6PC3, HORMAD1, RPS6KA4, HOXC10, ECE1, USP10, SERPINE1, INSR, VCL, NTN1, SLC7A1, PBX1, CXCL3, DEFB103B, KRTAP13-1, LMNTD2, SEMG2, TNR, TSC2, ROPN1B, MED10, SLC18B1, SPINK13, SLX4, NRP2, KDM1A, DNAAF10, HCN3, RYR3, SNCA, PVR, PRSS56, FUZ, OR7G1, NDUFB11, PGLYRP1, LRP2, PPT2, SSBP3, RAB27A, GRN, PAIP1, TPBG, GPLD1, KDM2B, DDX21, SND1, GSX1, SLC24A1, SLAMF1, NUTF2, TEX11, TBX20, PHC3, TPGS1, IL12B, NME5, SEMA6C, KDM7A, RHOT2, PIERCE2, RAB1A, MYC, ENKD1, MAPKAPK2, SPEN, SHROOM1, PTPN2, SP100, RFPL2, MAPK14, TSSK1B, THOC1, HCFC2, SEMA3G, VPS11, SNX10, GADD45A, PPIA, EEF1D, MZB1, PDS5A, PIK3CA, IL9, IFITM3, UBE2B, DIAPH2, NOS1AP, POLQ, FASLG, NPAS4, MRPS25, HMCES, TP73, RPTOR, IL15, IL23A, MAGEA2, VPS28, DHCR24, DPPA4, RNF26, ITPR2, SPSB1, DST, EPO, TMEM165, LHCGR, SREBF1, EZR, TNS4, RNASEH2B, SLC7A5, SEMA7A, KDM5D, NCKAP5L, ITGAX, MCOLN3, GRB10, LBX2, SLC1A2, UBE2W, KCNE1, LAMB1, GAS6, TRIM73, DNALI1, GRAMD1B, EREG, PAX8, MCF2L, SASH1, TRIM65, RRM2B, MMP14, MYL11, GARS1, KLF2, NHP2, GABRA3, LIN28A, SYNE1, IL22RA2, DCAF5, ITGB3, SHB, H3C2, GANAB, KDR, STAU2, DECR1, NDUFA13, SPC25, TWF2, YES1, RAD51, TNN, DNAJA1, LSM14A, GPR157, USP38, OTOP1, RPS9, LILRB4, MICAL3, NAGK, LEP, HCN2, PRSS1, PAK1, PDE6G, KIF5C, SMARCD1, IL2RA, SLC6A3, PDK4, PTH1R, TRHDE, TRIM21, STXBP3, NUCB1, LDLR, MRC2, MCTP1, PLS1, NR1H3, INSIG1, SELENOS, TCP1, XDH, IL4R, MAPKAPK3, SEC16B, VEGFA, FFAR4, HIPK1, TECPR1, DTNBP1, TICAM1, TNFSF11, GATA6, CTNNB1, POLR3C, TGFB3, PSMA2, MAP2K1, ITGA11, PAG1, HLA-DPB1, KCNK5, MYCN, PYHIN1, HOXA9, SLC15A3, FBXO31, GJC1, EPN2, LRRTM2, GPR179, IL10RB, KIF20A, OBI1, SFXN1, OR52M1, USP19, KLHL40, PRKAA1, EDNRB, DIP2A, CTSS, SLC8A2, MET, SCN5A, NRDC, DRD1, STAP1, TRPC1, OR8J1, POSTN, PPP3CA, PLXNA3, KLHL20, TAF15, PTEN, OR1I1, GPSM1, TYR, UQCR10, F2R, GLP2R, TSPAN2, PIK3CB, RGN, FBXL19, GREM1, ERBB3, PF4, KLHL13, TPRG1L, UTP18, SLC27A4, KPNA4, KCNE5, GRAMD4, NCDN, DYSF, KCNN2, H1-8, LIN7C, GPR68, TUBGCP3, NKX6-1, RACGAP1, PRIMPOL, IFNL1, MAGEH1, GOLGA8J, PGR, UNC119, SEPTIN2, SMARCC1, TAF11L9, SNU13, GAP43, NPSR1, NPC1L1, NDST3, VPS41, HLA-DQB1, FZD9, LBX1, FSTL1, DPH3, TANC2, STIM1, PDLIM2, PDPN, ZMIZ1, PICK1, SCN3A, FOXE3, INHBB, WDR59, SYNE3, OGT, ZNF175, WNT3A, ICAM1, HEXA, SDCBP, SIN3A, MAK16, DGAT2, PDE4D, SLN, ITPRIP, MSC, SCNN1B, FGFR2, HUS1, TTLL8, PRKCA, CSNK2A2, SIRT6, MYH8, DCD, FZD1, KIF11, IHH, NPHP3, NCSTN, NRTN, RBM46, SMN2, LOC102724560, LAPTM5, HOXA10, SOX12, SYNGAP1, RETSAT, ERBIN, SFRP2

Column: peerj-13-20467-s006.xlsx-c5_go_v2023_2_Hs_symbols-Unnamed_411
Genes (429): MAPKAPK3, TRIM27, PRKACB, RTL10, DRD1, FBXW8, PYCARD, DIAPH3, DRC11L, SLC15A4, VPS16, SMAD3, MMP2, HGF, HOXD10, FGF17, SIRT2, PPARG, MAPK14, HIPK2, FBXO22, PRKAG2, SFXN2, TSPO2, GRIA1, LARS1, OR6C4, SLAIN1, COQ6, VAMP5, MMS22L, UQCR11, SLC7A6, LLGL1, GPR75, LAG3, SMARCD2, LEF1, KLHL6, NTSR1, TNXB, SPSB2, EPOP, PF4V1, HNRNPA1L2, OPN1SW, ZC3H12A, SHANK1, KLHL22, MYH6, SMARCA2, STIM2, ZNF197, INPP5K, SMARCC2, DRC10, LORICRIN, DUSP19, STOML2, IFNAR1, PPFIA1, NPB, MTM1, DRD2, TRPC3, ERN1, FAM184A, ITGA4, WNT5A, NR1H4, TRIM37, GRK5, KCNJ11, EGR1, VEGFA, HJV, ERC1, PTK2, DUSP16, SLIT1, RFPL3, PDE6H, HCN4, GABARAPL2, SPDL1, KIF12, NPM1, MARK4, KLF5, EIF4E, MYH9, MAP2K2, INO80, HOXA1, OGT, SLC25A2, MRPS26, GANC, UCHL1, SLAMF8, FZD10, DTX3L, KLHL2, IL12A, TSSK2, ECT2, PINK1, HCN3, SENP1, FBXL2, RAB11FIP2, SLC8A3, TTLL9, RAB27A, TEX14, DCDC2, TIAM1, EEF2K, YAP1, SMAD7, EFNA5, TP53INP1, NRSN1, SPATA22, SHROOM2, RAB10, MAGEL2, SELE, RDX, ENY2, KLF4, RACK1, CSPP1, IL23R, MAGEA2B, MYL2, TACR1, USF1, DEFB104A, SYNJ1, DEGS1, DTNBP1, TEX264, IFNK, GSX2, CYCS, DOK7, SFRP4, TBC1D24, KCNK9, DBNL, RAB29, HUS1B, LRP8, GPSM2, LMOD3, ERFE, LHX2, TENM1, GLRA1, CTNS, NOX1, RPL35A, GGT1, GUCY2D, MSGN1, GRB14, RHOU, PGLYRP2, HRAS, SLC24A2, GAS2L1, KRT6B, OR6K2, DDX23, GORAB, PTK2B, PBX2, OTOP2, DGKQ, PAN2, IDH1, ITGB1, OR7G2, KDM1B, NCOR1, SYT4, SLC7A5, TBX3, MBTPS1, KIF20B, FOXG1, INSIG2, ERG, RAPGEF2, SIRPA, PTAFR, SNW1, MALT1, VPS37A, LIMK2, SEMA4A, PRKCB, PSEN1, TRIM74, ORMDL1, INS, TPGS2, OR52N1, FGA, SCN10A, LRP5, VWA8, MICALL2, GBP5, SCARB1, KIAA1586, PBX1, RPTOR, STING1, LDLRAD4, TRPV4, HAMP, PRCP, FZR1, IGBP1, NDUFB2, OR1J1, LEPR, RGS2, POT1, DYTN, GATA1, SLC12A8, NAMPT, CYTIP, IL2RG, NSF, GRHL2, PARP2, STAU2, KCNN3, TMEM175, TTN, GARIN1A, UTP20, SCN3B, PRSS12, PKLR, MCOLN1, SLC1A1, PIK3CA, SLC22A3, NELFA, PHEX, PLXNA4, TTC8, PTPRC, SIPA1, FBXW11, TNN, SNIP1, KIF7, STX4, NDEL1, TPM4, ENSA, THOC5, PDXK, TGFBR1, LAMB2, UBL7, PARP3, KRTAP13-2, SEMA6D, IFNA16, NECTIN2, STON1, NXT1, SUPT6H, EPO, PSMA3, RFX3, NDST4, MSR1, KCNF1, SOX13, FST, TRAPPC12, LZTS2, USP50, SPINK14, TAF5L, MCTP2, HOXA13, ODF2L, PIK3R1, GPR35, DNAAF11, RNASEH2C, FBLN1, SLC6A19, NTF3, KRT20, DNAJC27, F2RL1, IL18, DNHD1, OSTN, GLI1, SNX12, NEK1, NIFK, PTPRN, HEXB, IVNS1ABP, GPER1, SEPTIN3, UNC5A, SDC1, IHO1, PML, PGRMC2, FBXO33, F3, FGFR3, TPBGL, KIF1B, NPM2, DIS3, PPIAL4A, PELO, PPP1R9B, PXN, CXCL5, LAT2, STC1, DDHD1, ZAP70, FYCO1, MAPK15, MCU, SERPINF2, ROPN1B, GPR158, NKX6-2, UBE3A, ITPR3, HLA-E, RPS6KA5, HDAC1, GPNMB, SPI1, PDE5A, TRAF6, EDNRA, KDM3A, SNF8, WNT4, TUBGCP4, SHH, HOXB1, EFEMP1, RBM47, PRKN, GRXCR1, RAG2, TRAPPC4, EID2, ITGA2, VGLL4, NT5C3A, PDLIM3, HMGB1, IL5RA, PRAP1, ZC3H13, EP400, OR8J2, PECR, LIPA, SAMD4A, PECAM1, PRR7, IFI35, SIX1, POLR3F, GATB, PRODH, EXOSC3, NUCB2, SCNN1D, F2R, GABRA4, INTS13, MED11, TAF12, H3C3, PPFIBP1, LRRTM3, VCX, TUBB3, GBA1, CRYZ, NCK2, VPS4A, NUS1, MAGEA3, IFT140, ITIH3, LDOC1, HLA-DQB2, TSHR, KNDC1, DHH, SEC24A, WDR77, TICAM2, SERPINB4, CTTNBP2NL, DLG1, SLC27A5, RRM1, NTN4, NME8, PDS5B, ZMIZ2, PRKAA2, GOLGA8K

Column: peerj-13-20467-s006.xlsx-c5_go_v2023_2_Hs_symbols-Unnamed_412
Genes (430): PRDX2, GOLGA8M, PIK3R1, SERPINB3, HNRNPA1L3, WRAP53, MED12, ITIH4, UTP23, TBX5, GPR160, PINK1, RAB10, RFPL1, GRPEL1, MALSU1, IL12B, DNM1, HGF, F2RL2, RALBP1, COQ7, SAMD4B, TSSK3, TRPC4, SLC12A9, TIFAB, OR1G1, IFT20, MYOC, PYHIN1, NRTN, PSMA4, MTMR2, LOX, SPINK2, SMARCD1, HLX, LEUTX, KLHL20, SLC27A6, LRTM2, GTF2A1, DNM1L, OPRD1, ERN1, SERPINB9, SELENOK, SLIT2, SCG2, PRKCD, KCNG1, SLAIN2, NPR3, WFDC1, EDNRB, LAX1, TRIM44, RFPL4A, LMAN1, EOMES, TICRR, HPCAL4, IL1B, OAZ1, HLA-DRA, DIS3L2, GATC, EDN1, NCK1, SON, TYMS, GART, VAX1, IRAK2, PTPRT, PTPRJ, PEMT, LACRT, UCP2, KIF1C, PPIA, RAN, IL3, EGF, KCNN4, GATA2, PRPS1, DELE1, FBXO38, PTK2B, GUCY2F, HRAS, SHANK3, FGFR4, OR1J2, TRIM15, P2RX4, UQCRB, ERMAP, EPC1, SEC31A, SLC7A7, TERT, CX3CL1, DUSP19, POLE, MRPS27, LBP, VIL1, RABL3, SIX4, INS, PCDH8, OPTN, MYL6, SLC23A2, HLA-F, DDHD2, SETD2, GRID2IP, LTBP1, IL6R, SPDYA, KIF21A, SLC22A13, STXBP1, RAB29, GLI2, FBXO33, DDX24, KCNQ1, SMARCA2, SEPTIN1, HPX, OS9, OR7G3, PHB1, HCN4, MAPK3, KIF13A, SLC7A6, JPH1, WRN, TBC1D24, FGB, PPEF2, MYL3, DRD2, SSBP3, GPR108, PRSS16, PTPN6, EXOSC5, IFNA17, SLC1A2, INO80B, SLIT1, RAB34, RBM7, DUOXA1, KDM2A, TAF15, TAF6L, LLGL2, PAWR, TEX15, HMGB2, FUT1, GARIN1B, GPR88, STMN1, NR2F2, PGF, SMARCA4, SEMA7A, PTF1A, TTLL1, IGF2, GPR78, KLHL22, OR8J3, SIRT6, NT5C3B, LIPC, PKD1, MCUB, HOXA2, TUB, KHDRBS1, MINK1, LEF1, HAVCR2, TJP1, SCN11A, PHB2, SACK1H, INTS3, PDLIM4, KLK3, TFE3, SHROOM3, TRIM75, NDUFB3, LAMTOR5, FOXJ1, DUOX1, F3, IER3, NYX, MAD1L1, KRT6C, RRAGA, RAB21, SFXN4, DEFB104B, SLC38A9, JAK2, LGALS9, HLA-A, IL27, PER2, SH3RF1, MYOCD, ECE2, FCGR2B, SCN4A, NDUFA13, MASP1, RTN1, CXCL6, MAPKAPK5, IGF2R, GADD45A, GABRA5, DUSP22, ZBTB1, SUSD4, LAMC1, LETMD1, STRN, UGT1A1, EIF2AK2, OTX2, MCOLN3, IL1A, HOXB13, GLRA2, UNC5C, CYFIP2, POLR3G, ORMDL2, TBR1, TMEM37, HOXA10, OR52N2, DNAAF6, SNX13, TPM1, RPL5, UBQLN1, EHMT2, IRAK1, ERGIC1, DISC1, RFX6, ZC3H8, TARBP2, DRD3, SMCR8, SCNN1G, DPEP1, GSK3B, KIF9, MSX1, USP1, MBTPS2, PRL, HRG, PSEN1, LIN54, CTBP1, GBA2, MNAT1, SOX4, PPIL2, RNF111, ITGB1BP1, TIFA, PPIAL4C, PKM, HYAL3, VPS8, NEK6, NDC80, SLC6A20, MAP2K3, EFNA5, DOLK, ERN2, SAE1, SVIL, GRB2, MAP2K5, PAN3, NTF4, NOB1, NCS1, FYN, GABBR1, IRGC, TRMT10B, ZC3H14, PRORP, OC90, SKAP1, LRP6, SGPL1, PRKACA, DHFR, KLF7, NKX6-3, TPPP, ERBB2, TOB1, ITGA2B, TRAK1, GAS2L2, SEMA4B, OTOP3, DNAAF2, EFNA1, STIMATE, PFN1, NELFE, STX1A, TPSAB1, WNT5B, NOBOX, SNRNP70, STIL, SPC24, KLRC1, KRTAP13-3, FBN1, SMPD3, TULP1, PDE7A, KLHL25, IFNLR1, TRIP13, SYT11, TRIM9, NLRP3, GRXCR2, LDLR, SEPTIN4, RAPGEF3, PTGS1, PJA2, HGS, KRAS, PGLYRP3, TAFA4, ZNF208, ITGA7, OR6C6, SLC25A22, IRAG2, NSG1, WIPI1, TWIST2, SLC30A1, PRKACG, CTRC, DIABLO, VAV1, IFIT5, TSLP, NR2F1, EIF4EBP2, MST1R, NPPA, TUBB1, F7, PPP2CA, RHBDD1, DIS3L, FZD7, LRRC8A, DAB1, SPINK1, FGF18, NDN, POSTN, VPS37B, OAT, TUBGCP5, ZNF423, SPSB3, DCST1, DCLK1, NPC1, GBP7, SLC12A2, ZEB1, OR6K3, GPAT4, CRYZL1, IL24, MAGEC2, FBXL20, SNRNP200, SMARCD3, RHOV, KIT, HDAC3, SLC25A25, PDXP, VPS18, GPR15LG, PAX6, NEK10, PHF14, MECP2, TRABD2A, MAP1S, H3C4, GRHL3, EPPK1

Column: peerj-13-20467-s006.xlsx-c5_go_v2023_2_Hs_symbols-Unnamed_413
Genes (428): IKZF1, IL1B, NFATC1, MAPK4, TBC1D24, GRB7, VPS4B, ITGB3, HMSD, OSBP, SREK1, SLC8B1, TENM4, SETD4, TUBA1A, DRD4, MEF2C, SLC25A33, RIMS2, KLK6, KDM1A, LTA4H, SUFU, SMAD3, ESR1, NT5E, PPP2R1A, DISC1, TREM2, WNT11, ERBB3, EP300, TIMELESS, OR1J4, GBA3, IRAK2, OR52N4, SMARCA4, GPR82, SYNDIG1, GPRASP3, RRAGC, GLI3, GOLGA8N, OCM, SCN1A, TPPP2, OPRK1, RTN3, MAX, DUSP22, MSX1, MARK1, CTSH, STAT1, IL23A, FKBP1B, TMEM38A, DNAJC5, EGFR, TESK1, IGF1, EIF2B2, MTMR2, PTPN1, RBFOX2, USP2, NPSR1, PPL, IFNA2, DRD3, OR1I1, PTPRC, PHF2, SEMA4C, GPR173, OGT, RIN2, LGMN, GALNT1, SIGLEC15, P2RX7, TYROBP, TRIP11, PGLYRP1, MCAT, SMARCE1, OR6K6, RFWD3, EPC2, SCN4B, EXOSC7, KIF21B, PLA2G2A, DCTN1, SAMHD1, SLC39A9, DNMBP, PTEN, PFKFB2, PCGF2, WNK1, HGSNAT, MNDA, DNM1L, WRNIP1, ZC3H18, RIMBP3, UTP25, UGT1A1, ERGIC2, DSPP, POLR3H, OC90, KLRC2, DIXDC1, MAPK8, EDN2, PDLIM5, PPP1R9B, ZBTB16, FAIM2, DAB2, LEO1, MRPS28, EVC, GPC3, KRT7, RAB3A, PHB2, IRGM, RAB7B, FADD, UGT1A10, DDIT4, UQCRC1, SPSB4, VTI1B, MYL6, NDE1, TYK2, PIP5K1A, GSK3A, LTA, FCHSD2, HSP90AB1, IQGAP1, KIF13B, JPH2, NR5A2, COQ8A, EFNA2, DHFR, INO80C, SPC25, SLC17A6, ITGA3, IL6ST, NEK11, JAK3, SERGEF, LCK, MCUR1, TFEB, KNDC1, KCNG2, GTF2B, TRIM77, TAF9, TMED2, VKORC1, IFT20, SLC7A8, HMGN1, SEPTIN5, TPSB2, HHEX, DDX20, TAF5L, GBA1, LAMP1, RAC2, SERPING1, HTR1B, IRF3, LGALS9B, NTF3, PPIAL4D, OAZ2, GDE1, KIF21A, TIRAP, HCRT, SVEP1, PURA, FBN2, SNX14, DVL1, TNRC6A, GRIK2, FZD3, SMARCA5, HOXB2, SPX, PGAM4, FBXO4, GADD45B, PLA2G4A, SNCA, ENTR1, MYOM1, SELENOM, SERPINF2, XRCC5, PSMA5, PTK7, SNRPA1, MAP1A, LTBP2, KCNQ1, DUOX2, PRPS1L1, RALGAPA1, SERBP1, KLHL3, RARA, HAMP, MED13, TRIOBP, SH3RF2, SLITRK1, MASP2, DRD1, NSG2, NDP, PSMD9, SLC1A3, GPR15LG, LIPG, RFPL4AL1, GPR161, CYLD, LAPTM4B, MAP2K4, HDAC7, PRKCE, HLA-B, SH3PXD2B, RTN4R, RBM8A, MYO10, OTULIN, SLC2A1, TLE6, NECTIN3, KLHL21, SLC38A1, STXBP2, GABRA6, TSC2, H2AC25, STMN2, HPRT1, GRPEL2, STK39, LMBRD1, NTRK1, ITPR1, PPIA, SLC27A4, NMNAT2, ERN2, FASTK, PHF10, NOC4L, EDA, HSF1, WNT8A, LBP, LHX1, PDE7B, PAPOLA, IFI16, IST1, VEGFA, LSR, NUCLEOLIN, SYT4, MTMR3, MAD2L1, CSF1R, RAB13, NQO2, H3C6, CTC1, HOXA4, FGF10, PTCD1, GATA3, IL12A, IFT88, TBX6, INSR, EIF2D, GATA1, GLRX2, PACSIN1, TRABD2B, SFRP1, PRKAG3, FGF19, SHROOM4, UROS, LCP1, SEPTIN2, SAMM50, SLC6A6, OR8A1, UFD1, MLST8, TTLL3, EIF4G1, SYT1, TWF1, TRPC4AP, IL27RA, EEF1A1, ZNF451, PPP1R10, STIL, NMRK2, SELENOS, NEMP1, FZD8, IL31RA, PFAS, KIFAP3, MCTP1, PTPRR, FBXO39, TTBK1, PELO, PKD2, POU3F2, HNRNPA2B1, MAGEF1, KITLG, LOXL3, VSIG4, NRP1, QRICH2, NDRG1, OR8K1, VPS37C, SFXN5, NPHP1, IL12RB1, LMNA, SULT1E1, PTGS2, PRKAG1, TOB2, RNF113A, ZFP36, USH2A, OR6C65, HLA-G, PAXIP1, FOXJ2, DDX25, FZD1, ZEB1, SDC4, ORMDL3, DEFB105A, DNAAF3, LACRT, SIX1, SLC46A2, TTK, PLAGL2, PDCD10, KDM2B, NDUFB4, CXCL8, LRP5, FCRL3, TRIB1, EFNB1, HOXA11, DLAT, SMPD1, MAP3K14, CXCL10, P2RX1, NEIL1, DUOXA2, TEX19, ITGB1, HLA-DRB1, RPL7, NODAL, PRSS2, ERBB4, LGALS2, TUBGCP6, PPM1D, SMARCD2, KMT2A, GRN, GBA2, SLC25A4, DEPP1, SLA2, KRTAP13-4, SP3, LAPTM5, VPS33A, SLIT2, SPINK4, SLC25A23, ZNF212, PRKCA, TSSK4, NAB2, HECW1, KIF18A, MTA1

Column: peerj-13-20467-s006.xlsx-c5_go_v2023_2_Hs_symbols-Unnamed_414
Genes (430): MATR3, DRD4, PPME1, NDUFB5, DUT, KIF22, NSMF, SLC7A9, USP28, GRIN1, PACSIN2, UGT1A10, RAB3B, RGCC, TYRO3, IFNA21, FZD4, TANC2, SPDL1, SCO1, ZFP36L1, NCOA1, WNK3, MAZ, SMARCD3, UGT1A3, PRSS21, EPHA7, ZFP36, IRF5, PPP1R15A, TBX18, THBD, CTCF, RAB8A, MAP2K5, IGF1R, RFPL4B, SPI1, EDN3, SHH, HOXB3, SIPA1L1, HMX2, SMARCB1, PSMA6, KHDC3L, IL33, GCLC, PHC1, EXOSC8, LYN, GPX1, DST, SERPINA12, PDLIM7, EIF2S2, FAM107A, DVL2, MECR, KCNQ2, GBA1, EEF2K, RC3H1, PPIAL4E, ITGB2, HNRNPA3, UBA5, ZNF703, PRKAG2, PMCH, RACK1, TSG101, PHF5A, MYOM2, SFRP1, VPS37D, MLST8, LHX2, SCN5A, LIPH, VASH1, WT1, TRPM4, CYP1B1, VGLL2, EPGN, NEDD4, IL12B, NR0B1, KRIT1, SHMT1, MAGEL2, SLURP1, RIMBP3B, SHMT2, FBXW7, GADD45G, POLR3K, RALGAPA2, GGA1, WDFY1, ERGIC3, MTF1, EFNB2, GATA4, COQ8B, HTR3A, GNA11, DNM1L, DGAT2, PHF13, OR1J1, DHH, FBXO4, GRIA1, UCP2, RABGEF1, MTMR6, OR52N5, PGP, UBXN2B, DNM2, EDN1, MAPKAPK2, GPS2, SEPTIN4, PTP4A3, HIPK2, TPPP3, SREBF1, STOM, H3C7, KANK2, SOCS1, UTP3, TARDBP, STAT2, NRARP, TMIE, KISS1R, P2RX2, USH2A, KRT71, TTL, SMARCAD1, LAPTM5, SLC43A3, GPR161, OAZ3, TAOK2, IKBKB, NFATC4, TWF2, IL7R, IQGAP2, SLITRK2, RIPOR1, HAND1, FAM162A, KIF14, NTN1, OR8K3, KLF15, TRIB1, XRCC5, DDX27, GGT5, HLA-DRB3, MMD, SLC1A6, SNCA, NPHP4, SLC15A2, TG, SIGLEC16, SH3BP1, NEK2, OR8B12, OGN, KMT2B, HDAC9, TRPC5, OCM2, SLC17A7, IL1RAP, SREK1IP1, PGAP1, PKHD1, GADD45A, DLC1, TP53INP2, SH3RF3, OR6C68, IFNB1, SEMA3A, SELENOV, SH2B2, DEFB105B, NOL10, SLC6A8, CSK, ITPR2, OR6M1, CXCL11, MED17, TBXT, MOAP1, MCTP2, FGF19, TTLL8, STOX1, KLHL22, ERP29, PPP2R5A, SCN1B, GSDMD, PRKAR1B, GSK3B, PLAUR, FEZ1, TGFBR1, SLC38A2, EVC2, SERP1, RTN4RL1, ITPA, PTPN11, PRPS2, SYT10, PLA2G3, SNF8, RARG, DECR1, XRCC6, PGF, STXBP3, TMEFF2, DNAAF4, SIX2, HOXA13, IPO5, TFRC, NT5M, HECW2, PLEK, PDGFA, RPL7A, LPAR3, DACT2, EIF2AK2, EIF5, RPE65, DISP1, VPS35, SLC2A1, FGF2, IL23R, SLC25A24, SNRPB, KLRC4-KLRK1, NDEL1, RAG1, ORAI1, ERCC2, NOCT, PBRM1, KRTAP15-1, MAPK6, POU4F2, NTRK2, GPR162, LAT, GBGT1, IL17A, TRIP6, IKZF4, TRIM8, KDM3A, ITGB8, UNC13A, GABRB1, UNC13D, GPR83, TIPIN, IMMP2L, DRD2, NTF4, EFNA3, IRAK3, NET1, MARK2, PPT1, NR4A3, LCP1, RTN4, RECQL5, OSBP2, SMAP1, LTBP3, VAMP7, SNX18, KLHL40, HSPA1A, MYL6B, HILPDA, GPR18, METTL21C, DUSP3, LGALS9, SPINK5, PTGIS, GOLGA8O, SLIT1, FBXW11, PAPOLB, ETS1, HPX, STMN3, SLC39A12, SUMO1, HSD3B1, LIPA, SEMA4D, KIF21B, ITGB1BP1, EIF2B4, FERD3L, NABP2, PDE8A, LAX1, TENM3, FASTKD1, OR1K1, MAD2L1BP, PURB, GTF2H3, NEB, LDLR, MRPS30, HSP90AB1, SYNGAP1, FOXN1, ERBIN, DKC1, TKFC, EBP, TSSK6, NHERF1, PA2G4, PRKCD, HMCES, HLA-C, RNF138, LRRC8A, HOXA5, ZNF106, LZTS1, VBP1, MT-CO1, MAPKBP1, XPO5, DLD, NEDD1, HDAC1, PARK7, JPH3, KMT2D, ITGA4, IL2RA, LTBP4, GALNT2, GLMN, UBB, OLAH, GSC, LMNB1, NOS3, LMNA, CXCL9, LEP, SWAP70, MINK1, ZNF224, IFT25, PPM1E, GTSE1, WNT3, RAB20, PUM1, PTTG1IP, RANGRF, EP400, H2AX, SKA1, PTCD3, PDGFRA, DDT, CTSK, SEPTIN6, WASHC5, P2RY12, TAF6, TMEM38B, SLC25A5, UQCRC2, LGALS9C, KISS1, MTMR4, RRAGD, DOCK2, SNX16, MYO15A, FLNA, INO80D, SGSM1, STT3B, DEF6, PRKCI, SMPDL3B, WASF2, ZBTB7B, LEF1, GBA2, PHF14, PTAFR, VPS33B, FBXL22, GATA2, KCNG3

Column: peerj-13-20467-s006.xlsx-c5_go_v2023_2_Hs_symbols-Unnamed_415
Genes (434): KLHL24, HK3, PRSS22, TMOD1, RFWD3, ERLEC1, LTF, LIPI, MORC2, UACA, DHX36, MAOB, TAF10, GGT6, LAT, STMN4, NF1, SPI1, MRPS31, FBXL3, EPO, RAG2, MT-ND4, IL9R, ZNF8, GOLGA8Q, MED18, DMAC2L, MTMR8, ERCC3, DDX1, EDNRA, DLC1, KNG1, HEPH, RTN4RL2, KRT72, NTHL1, PLEKHA1, RALGAPB, WDR1, VASP, ZNF217, UFL1, FBXO44, POLRMT, SEPTIN5, SH2B3, UMOD, HAP1, DLG1, KRTAP16-1, STAT3, VDAC1, NEK1, EIF2B1, TSPAN10, LEP, HRAS, SIRT1, LDLRAD3, HDGF, HOXA2, PUM2, KIF23, SIPA1L3, FBXW7, VPS39, KRT1, GRAMD4, KIF15, GLUL, PYCARD, NEK3, EFNA5, HMX3, RIMBP3C, SCO2, PLEKHF1, RPL7L1, MAVS, IRAK4, FAM110C, LCK, PAPOLG, ERRFI1, MAD2L2, TBX5, TRIM32, RC3H2, TCERG1, DGLUCY, RPH3AL, PHEX, OR52P1, SNX17, HAND2, MAPK7, UBASH3B, ITGA5, CSNK1A1, PTPRM, PTGS2, DOCK3, OR6N1, DAB2, KATNA1, IL34, TPCN1, ITGB6, GRINA, UBE2B, KCNQ3, SLC15A3, NOSIP, PRKCA, INO80E, HNRNPAB, MTOR, GAS6, FGF2, MMD2, HSPA5, ERCC1, SEMA4F, OLFML2A, HSPA1A, KIF3B, DRD4, NEFH, EBPL, MAP2K6, SMARCC1, SERPINF1, TAF6L, MELK, LRP2, NDUFB6, EPS8, SLCO1A2, VPS4A, IL15, CUBN, SLF1, STUB1, MED1, DSTN, RBCK1, NSDHL, SLC34A1, PIBF1, NAF1, EIF2B5, PRAM1, SYT11, SKA2, LAT2, EDN3, PPP1R15B, LBP, NEDD1, PRKAG3, PRKCQ, ITPR3, PDX1, DNAAF5, MYL9, IQGAP3, PHPT1, UNC13B, GRIN1, PCGF1, VGLL4, DENND10, DVL3, IRGM, WNT5A, NUBP1, RINT1, HDAC2, MYO18A, EFNB3, MBD2, SLC17A8, SNRPB2, DNM2, GPR4, GABRB2, HLA-DRB4, NKD2, GATA3, WNT3A, LEF1, TIAL1, TGFB1, S100A10, SNX30, P2RX3, TNF, MTMR9, TRIM9, PDE8B, GBA3, SLC8A1, GDI2, SHC1, DRD3, EIF5B, SLC25A25, GTF3C3, VCL, HOXB4, COQ9, FAP, KHDRBS1, NTSR1, XK, NPS, PDPN, MAPK8IP1, SOCS5, PTPRJ, OR8K5, KPNA1, IFT27, SLC4A1, GPR183, IKBKE, SIGMAR1, LHX3, RAD23A, FASTKD2, SELENOW, FEZ2, ZC3H12A, DECR2, SLC1A7, HCFC1, SYF2, TTN, KLHL42, MALT1, KDM1A, DUSP9, FANK1, ZFP36L1, CXCL12, GPR84, PPM1F, RAP1B, RAC1, PLA2G3, NR0B2, FGF1, REST, CXCR1, OIT3, MLXIPL, EFNA4, TLR3, EXT2, PTGER3, KMT2A, UGT1A6, RAD21, TSC2, G3BP1, NCOA2, LZTS3, SHMT2, OR6C70, GBA1, IKBKB, IFNA4, SLIT2, SCN7A, FERMT2, LGR4, STXBP4, OSBPL1A, HABP4, XBP1, NOL11, HLA-DMA, IGF2, PPIAL4F, KLC3, POU4F3, IRS1, TRPV4, TTBK1, TRPC6, ZFP91, LMNB1, NOTCH1, DDX28, GGA2, SEMA3B, SIX4, ZNF304, UTP4, RIPOR2, PIAS3, DTX3L, THY1, MARK3, IKZF5, TSPO, OR1J2, MAPKAPK3, SPDYA, KCNG4, PRPSAP1, IL1RAPL1, GNA14, LMNB2, RAB3C, RUVBL2, JPH4, SEPTIN8, UQCRFS1, OSBP, GCDH, DLAT, RBBP4, PHF8, SYK, USP47, EVI2B, GPR17, SHANK3, IL17F, PI16, ZNF225, H1-0, LUM, SNX6, SMAP2, MICU1, PTPN1, RNF168, DXO, NTRK3, SCN2A, JAG1, PIAS4, FLT1, TPT1, LRRK2, UGT1A7, NAIP, RAB38, DEFB106A, PRDM11, PPP1CA, FGF20, SNX18, PRKCE, TP63, HSD3B2, IL2RB, PMAIP1, TBCD, KIT, UCP3, SFN, PABPC1, SFTPD, SHOX, GTF2I, OR1L1, SRPK1, PSMA7, UNC93B1, HTR3B, TIPRL, GAS1, PPP1R10, FZD9, TBC1D23, NTF3, LITAF, EXOSC9, SOCS3, GBA2, NTNG2, LGMN, STRIT1, TUB, IL4, OR8B2, SPINK6, OSR1, SPINK5, NEBL, SREBF2, SMAD3, SMARCB1, P3H1, PCID2, TLR1, PAFAH1B1, XRCC6, SGSM2, HMGA2, LIF, NFE2, HIPK3, PGAP2, KDM3B, IFNG, SLITRK3, DNM3, GRAP, H3C8, PLA2G5, EPAS1, PARP10, CTCFL, OS9, PHF13, NODAL, VCAN, SLC4A10, EIF2S3, SUN1, FOXO3, HOXA7, DAG1, KLRD1, SLC6A9, ING2, SMARCE1, SLC44A4

Column: peerj-13-20467-s006.xlsx-c5_go_v2023_2_Hs_symbols-Unnamed_416
Genes (435): SOX12, TRPC7, GPX1, PDZD7, GZF1, LILRB1, MFGE8, HNRNPC, FES, IL36B, HDAC3, HOXA3, GBA3, RAB39A, MAP10, HSPB1, NUCKS1, TTBK2, RUFY3, GTPBP4, GPR85, PIK3C2A, EFNA5, TRPC5, KIF5A, UNC119, KRT73, KDM4A, INHA, FGF10, MAPT, FLT3, MAP2K7, UGT1A7, RIOK2, H3Y1, SNX30, HMGB1, HCN1, IGF1, RAB3D, PPP1R13L, SFRP1, LRP4, SLC51A, SLAMF1, TPCN2, PAK1, SLC20A1, IL2RG, DEFB106B, PYHIN1, NDUFB7, INTS3, SMARCC2, SMARCC1, PDE9A, SCN8A, OR8S1, ERCC4, NEK2, SMCR8, ITSN2, COX11, PRLH, SOCS1, RXRG, WNT5A, SPINK7, PLA2G7, TAP2, UNC13C, UGT1A8, MTPN, RGS4, TBX5, PIF1, SLC7A1, SLC4A8, GPSM3, XIAP, L1CAM, PGAP3, LFNG, HFE, NR2C1, TXNDC15, SPINK5, UVSSA, RARA, LMNB2, TUBB, GEN1, NOL3, MARK4, ZNF226, TMOD2, SH2D1A, NEFH, KATNAL1, TGFB2, ERP29, EGFR, ERBB2, SERPINF1, WAS, HDX, CUTC, FBXL4, HTR3C, KRTAP17-1, DYNC1LI1, SUN2, TLR10, NUDT1, TSKU, PPP1R9B, OSBPL2, IL33, OXA1L, IRS2, PMM1, VDAC2, OAZ1, HLA-B, URI1, EIF6, PUS1, KIF16B, PNOC, HSP90AA1, TCF12, FGF21, PPP2CA, TSPAN17, EGF, IL36R, SLC8A2, SEMA3C, MICU2, DLD, SH3GL1, KPNB1, GPR171, EPC1, SOCS4, GAB1, PLCE1, LDLRAP1, SLC38A2, MYCBPAP, NEK4, SPN, SYT12, STAT4, SACK1H, UMODL1, STMND1, PIAS2, ITGA6, TP53, SLF2, RPP14, EVPL, SKI, EDNRB, NBEA, PRSS23, PPIAL4G, ERCC6, HLA-DRB5, KRT17, KDM2B, PPARA, TPX2, PREPL, GGA3, PIK3C3, GNA11, SNX18, TCL1A, SRPK2, IFNA5, DOCK8, SMO, ZC3H8, SOCS5, ECPAS, SLITRK4, CSNK1A1L, MYLK, SHTN1, NTRK1, H1-1, MORF4L1, SDHAF1, DUOXA1, VEZT, PRKCA, CXCL9, GRIA1, SLIT3, MBL2, SEMA4G, CIMAP3, FGG, TPH1, KIF24, YME1L1, EIF2B2, TMEM119, LOXL2, SGSM3, IL15RA, IL17RA, TLR7, RAP2B, DYNC1I1, DIO2, TACC3, TAF9, MTMR9, MAP3K12, SPHK1, ITPKA, USP18, DEGS1, DNMBP, HNF1A, NSRP1, IZUMO1, PYCR1, GATA4, LHX4, RAMAC, MYO19, SLC25A27, LPCAT1, FARP1, ZNF16, MACF1, MMP9, LDB1, TTC36, SLCO1B1, PARN, TGM2, MAPK8, PIP4P1, OR6C74, MFSD2A, RNF169, GCDH, PTPA, SCG5, KNCN, DLGAP5, ZNF395, NGEF, LHX2, TASOR, LYN, DPF2, UCHL1, DRD4, GRIN2A, LEF1, MLYCD, GBP1, KIAA0586, SRI, DAPK3, GGT7, EIF2S2, ERCC2, GNA15, IFT81, DDX31, VPS41, IRF3, GDPD1, SLC9A1, DMD, EDNRA, SNX32, PTGES, LEP, GATA1, MBD3, REXO4, PRPSAP2, VPS54, PAXIP1, OTOF, PLEKHA2, PDX1, OR1L3, PACSIN1, OR6N2, MRPS33, NEFL, TFIP11, NPAP1, G3BP2, LTBP2, PXDN, WDR62, OR52R1, HCFC2, VPS4B, DGUOK, UTRN, GOLGA8R, JSRP1, SKA3, TRIML1, SLC2A1, YEATS2, ZNF580, DYRK1A, PPP4C, SNRPC, HAUS1, MAP1B, ETAA1, ITGB1, PTPRO, TM4SF5, IL17A, EIF2S3B, NOTCH1, PRKCB, LIPA, SUMO1, RING1, ZFP36L2, VIT, INSR, HOXA9, FBXO45, HLA-DRB1, FGF13, KCNH1, RBL1, PIK3CD, NPSR1, GRN, TIAM1, NCOA5, PRKCQ, DAB2IP, RAC3, P2RX4, SLC1A1, TCIRG1, KLHL8, OR8B3, MARS1, NECTIN1, SLC15A4, LATS1, JAK1, OLFML2B, NFKBIZ, HRG, UBD, NUF2, IKBKE, DSCAM, IL4I1, KLRK1, SHARPIN, TRIM2, POP1, KLHL25, RIT1, HOXB5, HLA-DPA1, PABPN1L, NOG, ZYX, CXCR2, IGFBP3, KLC3, SESN2, S100A9, EYA1, RBM14, FAS, GRM1, FASTKD3, DENND1A, FBXW8, GABRB3, RAD23B, DDX17, PIAS1, OXSR1, GAS2, FADD, XK, RNF114, SERPINE1, NTF4, PLSCR3, LITAFD, HSPA1B, STXBP5, CTDNEP1, OSBPL1A, SHOX2, MED21, PCGF2, UTP6, PCK1, KCNQ4, E2F1, ISL1, NLGN1, IL4, HDAC2, STYX, GDE1, MAPKBP1, PSMA8, TSPAN4, NBN, KMT2B, SCN2B, OR1J4, FOXO4, MUC1, PRKCZ, DNAAF6, SIRT1

Column: peerj-13-20467-s006.xlsx-c5_go_v2023_2_Hs_symbols-Unnamed_417
Genes (429): EGR1, HDAC5, GPR87, DNAJC1, KMT5B, RANBP1, PTPN2, PDXP, DOK1, IL2RB, SRPK3, THBS2, LILRB1, MICU3, STC1, GPR173, SCN3A, NBEAL1, HIF1A, HLA-DPB1, LEF1, DPP9, MED27, USP44, PID1, ITPR1, LEPR, SLCO1B3, SUN3, LARP4, TRPA1, RAP2C, RC3H1, SESN3, HSP90AB1, SH3BP1, NCSTN, WBP11, IQGAP1, NR2F2, GAL, RAF1, FAM89B, CXCR4, SOCS5, LHX5, PPP2CA, HAND1, TBC1D32, TCAF1, TPO, PGAP4, H3Y2, RGN, IL10, DEGS2, LMBRD1, UGT1A8, KLF1, KMT5A, GDPD1, NDUFB8, MED1, IRF8, MACF1, RARA, ISL1, TERB1, MAPK8IP1, GDPD3, LGALS9, MAP1B, SMAD3, SOS1, SPICE1, PRKCB, DLST, SEMA3D, PTPN11, WASL, MYLK2, OSBPL3, VRK3, VIPR1, UCP2, DAPL1, PFN1, PDCD1LG2, TAF9B, STON1, HLA-E, WT1, PPP4R2, PRTFDC1, FKBP15, TBX21, ITGA8, WASHC1, HTR3D, PRDX1, PLA2G4A, JADE1, IGF2BP1, NEFL, XRCC5, PIM1, SLC51B, SLC20A2, CSNK1D, LRIF1, OR1K1, VIL1, LGALS1, IGFBP4, KDM4B, LCP2, EXOSC3, ZDHHC21, TMEM14B, NPTX2, L3MBTL3, KRT74, VTN, TLR2, FLT3LG, PATL1, PRKCQ, SEMA5A, RLIM, EVI5, SMTN, NTRK1, ESRP1, NTRK2, PRKG1, EDNRB, GOLGA8S, TMEM108, NUDT10, FBXL5, SLAMF6, VAMP2, H1-10, KIF25, HMGA2, PYGO2, DDX39A, SNRPD1, NOTCH1, MARCHF2, LCA5, PIK3R1, ZNF622, PRKD1, FGF11, TCF15, UPRT, RNF151, SLC39A10, OR8B4, PRPS2, SMARCC2, NLGN2, GABRD, SPN, SOD1, JAM3, IFNA6, HAUS2, WWP1, UBE2B, NGFR, GRK2, OAZ2, FOXP1, STAT5A, TGFB3, KATNAL2, NOTCH2, RAP2A, ERCC3, INHBA, ELAVL1, EZH2, MBD3L1, PIAS2, QRFP, GATA3, EIF4G3, EIF2B3, HDAC2, LTBP4, ISG20, SARM1, MOB1A, PLD1, FASTKD5, SFRP4, SCN9A, RNF8, UXT, MBD6, PPP2R5A, VCAM1, PDIA3, L3MBTL1, SRF, RNASEH2B, FEZF1, SIRT4, ZNF638, EDA, MMUT, GNAI1, MYD88, ITCH, SLC7A11, ZNF227, PLG, SCARB2, IL4, NPHP1, MAP3K10, HELT, WNK1, ECE1, IFTAP, USP17L2, TGS1, TLR8, UQCRH, PPIAL4H, SYT13, SLAIN1, SHH, MYH3, LEP, SLC39A12, P2RX1, TAF10, YY1, NEFM, MAST1, GAS6, SLITRK5, IL3, GNA13, PADI6, LPCAT2, SUCNR1, HLA-C, FAF1, GGTA1, GSDMA, DHFR, JUP, POP4, MRPS34, MXD1, L1CAM, KDR, OMD, LRP8, CPA1, MICALL1, PPARD, IL6R, SMARCD1, OR6P1, DRD5, OR8U1, SNX19, CTDP1, TTK, DNAAF8, FGL2, KRTAP19-1, SIN3A, GIMAP5, EPC2, ID2, PAK2, TRIM3, SLC6A1, PRKCE, PIK3CB, RAB7A, KCNA1, RGS8, OTOL1, UNC13D, SLC38A3, TRPM1, TPM4, DOCK4, IL18, SLC25A29, FBXO48, P2RX5, UGT1A9, NEK6, TMOD3, CXCR3, TIAM2, GHITM, DEFB107A, PYDC2, KIF17, PLAT, DENND1B, SPINK8, PMAIP1, IL1B, VPS8, HOXA4, GRB2, DAD1, DDX21, TRPV2, GUCY2D, RIT2, MAP3K7, TRIML2, PAFAH1B1, PSMB1, KLHL3, RBL2, GBP7, SIGIRR, OSBPL2, ERCC6, NSUN2, KIF5B, GCLC, FCGR1A, FASLG, EIF3A, TSPAN9, SLC9A6, CX3CL1, GATA5, KCNH2, HTRA1, PMM2, HOMER1, SLX1A, GRM2, RAB3IP, HCLS1, YKT6, PAM16, EEF2K, LILRB2, PINX1, SNAI2, ZFPM1, DYNC2H1, SH3GL2, IL1RN, S100A5, SIGLEC15, GRID2, NGRN, GBGT1, TEK, NOL6, EFNB1, KCNQ5, NUP62, HNRNPF, SNX4, IVL, TRIM54, HNF1B, SLC8A3, RPP21, PCGF3, DMAC2, SH3GLB1, DYRK1B, DMD, DKK1, SCNN1B, IL4R, NCF1, TUBB1, OR52W1, HOXB6, MGLL, HSF1, OR1L4, FGF22, ERBB3, SDHAF2, HMGB2, NEK5, KIAA1614, DZIP1, SUMO1, TMEM95, GRB7, EZH1, SETD2, POMC, RASAL3, YTHDC2, SOX13, PYCR1, LMO1, OR6C75, ZNF703, EGLN2, DUOXA2, PRSS27, DSTYK, MAP1S, MORF4L2, TTC21B, NUPR1, SLC1A3, SLC30A10, U2AF2, HOXB1, MYO1A, RAB3GAP1, GBA1, TSPO, MTOR, NECTIN2

Column: peerj-13-20467-s006.xlsx-c5_go_v2023_2_Hs_symbols-Unnamed_418
Genes (426): UBAC2, DNAH1, RAPGEF2, CPS1, MAST2, FGR, HIF3A, JTB, UXT, QARS1, SETX, WNK3, HELZ2, SOD1, DMTN, PPP4R3B, VIPR2, OR1L6, FBXL6, SIX1, VWF, ZAR1, IL4I1, DNAAF4, NLGN3, SARS1, MPG, PPIB, SOX2, JCAD, HNRNPU, WDR12, RND1, RMND5A, IL2, SNRPD2, GCLM, SMOC2, MORC2, PTPN23, HOXA5, FAT1, ERRFI1, TCAF2, IL31RA, SLX1B, RNF17, TTN, POP5, STAT5B, TRPC1, SLC22A17, LGI3, HDAC6, PDP1, L3MBTL2, PGR, HCRT, SIPA1, PRKG1, WNT10B, MYO16, MYO1B, SLIT2, ITGA1, NUDT11, EIF4H, PROC, INS, KIF12, H4C1, PIAS3, INHBB, ST3GAL1, DAP, MOB1B, DGAT1, WNT11, TBR1, F2R, SMARCD2, TLR9, EIF2B4, FEZF2, CSNK1E, RPA1, ECE1, ECH1, LCA5L, MINAR2, NEK6, USP18, GOLGA8T, EXOC6, GGTLC1, PRDX6, SPIRE1, MAVS, OR6Q1, MAP4K4, USO1, F2, GAS6, EEA1, PLB1, VIM, KIF26A, GCG, TLR3, PARD3, GPR88, WWP2, PLAU, SIRT2, TWF1, DNAJC3, PATL2, PKIB, EGR2, DENND1C, SLC5A8, FOXP3, P4HTM, PML, MAPK9, MBIP, PYCR2, OR8U3, NPM2, FGF23, RAB44, SH3GL3, SLC39A4, NHP2, RPP25, SFTPD, IL1RAP, KDM4C, LEPR, LHX6, PAIP1, PRXL2C, UFL1, KLHL40, DHFR2, KHDC3L, SLC6A4, OAZ3, NOL8, GIPC1, RASGRP1, ITSN2, KMT5C, GATA6, KRTAP19-2, RAB18, NKX3-1, DUSP16, KIF5C, CXCR4, KCNA10, OSBPL6, MAP3K11, PCGF5, SGCB, TRIP12, POFUT1, VAMP3, NEK2, HSP90AA1, P2RX2, DCC, DYRK2, SLAIN2, WASHC2A, HLA-F, EPOP, GRM5, PELO, PHACTR4, VDAC3, TBL1X, IGF2BP2, ODF2L, VWA1, DOP1A, RHOA, SLC7A13, HOXA1, CYBA, FBF1, NUS1, PIK3R2, OR6C76, GATA2, SMARCD1, EFNB2, HAUS3, NEK9, GIT1, NUP133, DTNBP1, IL10RA, RAP1GDS1, FCRL3, TRPM2, TMOD4, SLIT1, MAPK1, UBXN10, LBX2, TESK2, HMGN5, KRTCAP2, SDHAF3, MRPS35, MARCHF7, PPP2R2D, SUMO2, USF1, UGT1A9, TMEM161B, ITGAL, UBASH3B, FLT4, GRM2, SYT14, PDE5A, THY1, RAMP2, SLC25A31, OR8B8, MYD88, FAF2, PRKCH, ERCC4, NEDD9, MYH9, KCNH4, SPINK9, HOXB7, KCNRG, NBEAL2, SEMA5B, LFNG, ZNF229, SPINK5, ZBED6, TUBB8, LGALS3, KRT75, GNAI2, MAP3K20, SLC22A1, XRCC6, TRIM71, SUN5, PAK3, GDPD3, THOC1, PAK1, HOXB2, UQCRHL, DDX39B, LPCAT3, SEMA3E, SLC11A1, FBLN1, WARS1, EGR1, GET1, NR4A3, DDX3X, RIDA, PTGDR, ELAVL4, SNX5, PLSCR1, SH3TC2, NTRK2, SV2A, KCMF1, PGS1, RNF20, SCNN1A, ITGA2, GRIK2, KIF20B, NDEL1, HFE, MXD3, PLEK2, TLR2, ILF3, SCN3B, TSPO, NOTCH3, LRRC17, SEC16A, TMF1, FBXW7, PTPRC, LAMP2, ZNF830, SORL1, ZMIZ1, NPW, LYN, PPBP, LGALS9, ERBB4, NTRK3, PRDX3, HTR3E, TPRN, IFNA7, GSDMB, TMOD3, DMAC2, SLITRK6, RBX1, SLC8B1, GCDH, HNRNPH1, HSPA5, LILRB3, CX3CR1, KIF18A, SOX11, MACROH2A1, PIK3CD, CTDSP1, JADE1, SNX7, SRC, DEFB107B, HTRA3, PSMB10, S100B, NEDD4, RARB, RAB3GAP2, H1-2, IGF1, TERB2, PRKCD, LAMB2, OR1L1, TCF21, HPCA, GPC3, LILRB4, FKBP4, MEF2C, MYLK3, ID3, DLG2, IL18RAP, FGF12, EFHC2, MED30, TCIRG1, LRWD1, P2RX6, GABRE, WRN, IGFBP5, IL2RG, SCPEP1, FBXO6, PIK3R4, PITX2, SLC22A14, PRKN, DPYSL2, EDEM1, IRGM, EIF3B, DSCC1, GCLC, HLA-DRA, OSBPL3, STX17, STK39, LNPEP, LEP, SRRM1, GUCY2F, RBMX, OPTC, SMTNL1, VASH1, IL6, TRAF6, YAP1, SOCS6, KLHL10, GREM1, EXOSC6, EMB, DOK2, SNX2, MBD3L2, SIN3A, NDUFB9, ITGAV, GPR174, PRKDC, UMPS, MID1IP1, PIM1, SOS2, SLC12A1, NETO1, TAF2, MAPK8IP2, SLC39A6, ETV1, RANBP2, GBF1, E2F4, TLX2, GREB1L, HAND2, RC3H2, TRIM55
